Paper: PMC12788691
Source: Rummagene, which extracts columns of genes from supplementary tables. Genes are given as human symbols even where the study used another organism, and not in the table's order.

Column: pone.0340586.s011.xlsx-S3_Table-Unnamed_1
Genes (28): CYB5R3, IYD, APOD, NQO1, GOT2, NNMT, CFHR3, SEPHS1, PLOD2, GLS, HEXB, CKS2, MSC, LYZ, B4GALT2, HMGCS2, GNPDA1, SACK1D, CGNL1, CD8A, EPO, GPX7, SGCE, PSAT1, B3GAT3, ACADSB, AGMAT, GLDC

Column: pone.0340586.s014.xlsx-S6_Table-S6_Table_The_89_amino_acid_metabolism-related_genes_with_prognostic_value_in_breast_cancer_in_three_cohort; pone.0340586.s014.xlsx-S6_Table-Unnamed_6; pone.0340586.s014.xlsx-S6_Table-Unnamed_12
Genes (89): AMY2B, SH2D1A, DNAH9, SLC7A5, SLC19A1, OFD1, NDRG1, ZIC2, VDAC1, SQLE, KRT17, ALG3, CD79A, RPL22, STAT5A, HCCS, POP1, SERPINA5, SLC27A6, TP63, P4HA2, GSTM4, FREM1, UBE2A, ELOVL2, GSTM2, EGR3, S1PR4, PIGR, TPT1, ZAP70, KLRB1, ME3, PTGER3, CCT5, GSN, INPP5A, STC2, P2RX1, FBLN5, KLF15, SLC25A32, AIFM1, CXCL14, RPGRIP1, SLC7A3, SHMT2, KRT14, IGF2R, PAX7, PRAME, SLC7A4, TNFRSF13B, LAMB3, STIP1, CYP4F12, SEMA3B, SELL, LEF1, RBBP8, STAT4, NTRK2, TCN1, SAV1, PLAT, MITD1, JAK1, MYBPC1, SLC6A1, DERL1, RPS9, RPL11, SORBS1, BCL2, CASP14, NPY1R, GAPVD1, IGFALS, ADHFE1, SAA1, CD1C, CD48, FLT3, SERPINA3, IL7R, HSPA9, CD27, PGM3, SPIB

Column: pone.0340586.s016.xlsx-S8_Table-S8_Table_The_AAMRGS_of_13_amino_acid_metabolism-related_genes_with_prognostic_value_in_breast_cancer_TCGA
Genes (13): UBE2A, NDRG1, INPP5A, JAK1, GAPVD1, SLC6A1, SPIB, IGF2R, SEMA3B, TCN1, RBBP8, LEF1, SAV1
